Gene lists read by software from the paper's tables and supplementary files (Rummagene). Names were converted to human gene symbols, whatever the organism studied; row order is not kept.

Genes (8): SDHA, SDHAF1, SDHAF2, SDHAF3, SDHAF4, SDHB, SDHC, SDHD
Column: v1.xml-Table_1-Human_ortholog

Paper: PMC4653115
